Gene lists read by software from the paper's tables and supplementary files (Rummagene). Names were converted to human gene symbols, whatever the organism studied; row order is not kept.

Genes (52): ACSBG1, ADAM22, ADGRL3, ARF3, ARF5, ATP6V1A, CACNA1E, CAMKV, CANX, COPA, DDX5, GLS, GPD2, GPRIN1, HNRNPM, HSPA12A, HUWE1, IGSF8, IPO5, ITPR1, LETM1, LRPPRC, LTA4H, ME3, NARS1, NNT, OGDH, PABPC1, PACS1, PCCA, PCLO, PIP5K1C, PLEC, PPFIA3, PPP2R5D, PRKCB, PTK2B, PTPRS, RPH3A, RTN1, SLC25A12, SLC2A3, SRGAP3, SV2B, THOP1, TKT, TOMM70, TPP2, TRIM2, UBR4, USP9X, VPS13C
Column: fneur-09-00465.nxml--Gene_symbol
Caption: 520 up-regulated proteins and 680 down-regulated proteins. Among these proteins, 54 up-regulated proteins were **1**  Up-regulated proteins by exposure to EE in striatumPLECHSPA12APACS1LETM1PPP2R5DSPNB1ARF5ACSBG1ADAM22TOMM70ASV2BTRIM2ARF3GPRIN1PRKCBGPD2PABPC1TPP2IPO5SLC25A12CANXNNTCAMKVRPH3AUBR4DDX5RTN1PPFIA3PTPRSPTK2BNARSATP6V1ALTA4HCACNA1EITPR1IGSF8SRGAP3HNRNPMTKTVPS13CCOPAME3LRPPRCGLSPCLOOGDHUSP9XPIP5K1CSLC2A3PCCAGM20425HUWE1LPHN3THOP1

Paper: PMC6054977
